Paper: PMC8009570
Gene lists read by software from the paper's tables and supplementary files (Rummagene). Names were converted to human gene symbols, whatever the organism studied; row order is not kept.

Column: bjmg-23-059.nxml--Pathogenic_Variations
Genes (6): ASXL1, ATM, DNMT3A, NRAS, TET2, TNFRSF13B
